Gene lists read by software from the paper's tables and supplementary files (Rummagene). Names were converted to human gene symbols, whatever the organism studied; row order is not kept.

Genes (9): CA4, CDH1, COL1A1, FN1, GAPDH, IRF3, NFKB1, TLR4, VIM
Column: v1.xml-Table_1-Gene

Paper: PMC13739562
